Paper: PMC5916393
Source: Rummagene, which extracts columns of genes from supplementary tables. Genes are given as human symbols even where the study used another organism, and not in the table's order.

Column: abd-93-02-0216.nxml--Stain_Patient_No
Caption: MPO, CD68 and Bcl-2 (Figure 3). Overall results of immunohistochemical analysis are given in **Table 2**  Immunohistochemical features of skin lesions in 10 patients with myeloid leukemia cutisType/subtypeMPOCD3CD4CD13CD15CD30(Ki-1)CD33CD34(Vessel)CD43CD45(LCA)CD45ROCD79aCD68CD99CD117AE1/AE3(epithelium)VimentinBcl-2
Genes (10): ANPEP, BCL2, CD33, CD4, CD68, CD99, FUT4, KIT, MPO, SPN
